Source: Rummagene, which extracts columns of genes from supplementary tables. Genes are given as human symbols even where the study used another organism, and not in the table's order.

Genes (5): ESRRG, NR1I2, CSNK2A1, ESR2, ESR1
Column: ECAM2018-6935350.nxml--The_Uniprot_number
Caption: Therefore, the target proteins of these four drugs were used for molecular docking studies (**Table 3**)  The target proteins of small molecule drugs that were used for molecular docking studiesQ92731ESR1NR1I2P03372ESR2P16083CSNK2A1ESRRG

Paper: PMC5859853
